Paper: PMC10533558 (part 1 of 2)
Source: Rummagene, which extracts columns of genes from supplementary tables. Genes are given as human symbols even where the study used another organism, and not in the table's order.

Column: 41467_2023_41722_MOESM9_ESM.xlsx-PC1_MedialGenes-GeneName
Caption: Neuronal cell types are distributed non-uniformly in the thalamus**6**  Supplementary Data 6
Genes (100): AKAP14 ALK APLNR AQP4 ARMC3 BRS3 C1orf87 C22orf42 C6orf118 C8orf34 CAPSL CCDC74B CCNA1 CFAP276 CFAP90 CFAP95 CNR1 DISP2 DLX1 DNAH7 DRC11 DYDC2 EFHB EFNB3 ENKUR FAM133A FAM167A FAM181A FSD1L FZD3 GABRB1 GABRG1 GABRG3 GDA GDPD2 GHRH GLRA2 GLTPD2 GNG4 GOLGA6C GPR12 GPRASP3 HTR1D HTR2C HYDIN IRS4 ITM2C KCNG3 KNCN LPAR4 LRP2BP LRRC9 MAGED4B MAMLD1 MGAT4C MYH7 NDST4 NEXMIF NGB NKAIN4 NMB NPY2R NPY5R NUDT11 OCA2 OXT PANX2 PCDH8 PKIA PLCXD3 REEP1 RTBDN RTP1 SCN3A SEMG2 SLC16A9 SLC17A8 SLC1A3 SLC7A11 SLIT1 SPAG6 SPRR2G SRY STON2 SYT10 SYT17 SYT4 TEX26 TMIE TREML1 TRH TSPAN19 VAT1L VIP VWA3A WDR49 ZBBX ZCCHC12 ZNF676 ZNF99

Column: 41467_2023_41722_MOESM9_ESM.xlsx-PC1_LateralGenes-GeneName
Caption: Neuronal cell types are distributed non-uniformly in the thalamus**6**  Supplementary Data 6
Genes (100): ADAM11 ADAM23 ADARB2 ADCY1 ADORA1 AMZ1 ANO4 ASPNAT ATP1A3 ATP2B2 ATP2B3 C10orf90 CACNG2 CACNG7 CD99L2 CHRNA2 CKMT1A CKMT1B CNDP1 CNTN2 CPLX1 CTTNBP2 CUX2 DACT3 DDX4 DIRAS1 DMRT2 DSCAML1 EHD3 ELMO1 FNDC5 FRMD5 FSTL4 GABBR2 GABRB2 GLDN GNAL GNG13 GRAMD1B GRID1 GRM1 GRM4 GUCY1A2 HHIP HS6ST3 HSPA12A IL1RAPL1 KCNA1 KCNA2 KCNC1 KNDC1 KRT222 KRT31 LHFPL3 LMTK1 LRTM2 LYPD5 MGAT3 MYO5A NDRG3 NEFM NEU4 NIPA1 OLIG2 OPALIN OPCML OSBP2 PAK1 PALM2AKAP2 PAQR9 PEX5L PLEKHH1 PLLP PPFIA4 PPM1H PRRT3 PSG11 PVALB RASGRF1 RGS7BP RNF157 RNF208 SCN1B SCN8A SEC14L5 SLC24A2 SNCB SNPH SOX10 SPOCK1 SPTB SYT3 TMEM151A TMEM38A TRPC3 TUBA8 YPEL4 ZDHHC22 ZMAT4 ZNF365

Column: 41467_2023_41722_MOESM9_ESM.xlsx-PC2_DorsalGenes-GeneName
Caption: Neuronal cell types are distributed non-uniformly in the thalamus**6**  Supplementary Data 6
Genes (97): ABHD12B ADRA1B ADRA1D AK5 ANKRD45 ANKRD62 ANKS1B ARK2C BCHE C11orf87 CA7 CACNB2 CACNB4 CALB1 CAMK2A CAMK2B CAMKV CDH22 CDKL5 CIT CNIH2 CNTN5 CPNE7 CPNE9 CRH CYRIA DAGLA DDAH1 DLGAP3 DPP10 ENTREP2 FRMPD2 GABRA4 GABRA5 GALNT17 GBX2 GRM6 GRM7 HRH3 ILDR2 INSM2 IPCEF1 KCNA4 KCNB2 KCNF1 KCNS2 KCTD16 KIAA0319 LINGO1 LRP8 LRRC7 LRRN1 LRRN2 LRRTM1 MAP3K9 MED12L MGAT5B MTUS2 NECAB2 NELL2 NOG NRG3 NTNG1 OPRM1 PCDHB10 PCDHB15 PCDHB6 PCP4 PLCB1 PPM1E PRKCG PSD3 PTHLH PTPRN2 RAPGEF4 RPH3A RTN4R RTN4RL1 SHISAL1 SLC1A6 SNCAIP STK32C STX1A SUSD4 SYT7 TAFA4 TMEM132E TRIM9 UBL4B VWC2 WNT3 XKR4 ZIC1 ZIC2 ZIC4 ZIC5 ZNF804B

Column: 41467_2023_41722_MOESM9_ESM.xlsx-PC2_VentralGenes-GeneName
Caption: Neuronal cell types are distributed non-uniformly in the thalamus**6**  Supplementary Data 6
Genes (100): AFF2 AGPAT4 ANKRD34B ATP8A1 C12orf76 CDH20 CHADL CHI3L1 CHRM5 CHST6 CLDND1 CLIP2 CNTFR CNTNAP4 CRYAB CTNNA3 DAAM2 DPYSL2 EDIL3 EEF1A2 FAM81A FEZ1 FGF1 FMNL2 GALNT13 GFOD1 GOLGA7B GPD1 GPM6B GRID2 GRP HABP4 HBM HBQ1 HEPACAM HEY1 JAKMIP3 KBTBD11 KIF6 KLRC2 KLRC3 KLRC4 LGR5 LHPP MAST3 MBP MPP2 MPPED1 NANOS3 NEBL NKAIN1 NKX2-1 NOS1 NOVA1 NPB NPM2 NUAK1 P2RX6 PACC1 PAIP2B PAQR6 PDIA2 PEA15 PLCL1 PLEKHB1 PNMA3 RALYL RASSF2 RFTN2 RGS4 RHBDL3 RND2 RTL1 RUNDC3B S100B SCD SCD5 SCRG1 SEC14L2 SEC61A2 SFTPC SH3GL3 SLC30A10 SLC35F1 SLC4A9 SLC6A15 SLC7A14 SLCO1A2 SMOC1 SPARCL1 SPMIP6 TAS2R43 TCEAL6 TMEFF1 TMEM196 TRAM1L1 TRIM2 TTYH1 TUBB2B USH1C

Column: 41467_2023_41722_MOESM9_ESM.xlsx-PC3_AnteriorGenes-GeneName
Caption: Neuronal cell types are distributed non-uniformly in the thalamus**6**  Supplementary Data 6
Genes (99): ABLIM2 ALX3 ANP32D ASB18 ATP10B ATP1B4 ATP6V0E2 BEST1 C1QTNF4 CABP5 CAP2 CAVIN4 CBLN2 CBS CEP15 CHGA CHRNA4 CHRNA9 CLASP2 CNTN3 CSAG1 CYP4A11 DCAF8L2 DKK3 DNER ENTPD2 ERAS FAM131A FAM131C FAM181B FAM187B FAM9C FREM3 G6PC1 GCM2 GKN1 GPM6B GPR149 GPR150 GREM1 HAMP HTR6 INHBC KIAA1549 KIF5C KISS1R KLHDC8A KLHL4 KPRP KRT77 LCTL LHFPL5 LPA LYNX1 MAGEA6 MAGEC1 MAP6D1 MCCD1 NKX2-8 NPHS2 NRSN1 OPN4 OR10A4 OR10H5 OR2T4 PCDH10 PCDH9 PDE8B PDZD7 PHF21B PLAAT1 POU3F3 PRNP PRODH2 PRUNE2 RAB33A RASGEF1C RCAN2 RHO RTL4 SI SLC10A4 SLC22A9 SMYD1 SOX1 SPACA5 SPEM2 SPMAP2 SPRR2E SYNGR3 TBX15 TEKTL1 TMEFF2 TNP1 VCX3A VSTM5 YWHAH ZNF534 ZSCAN10

Column: 41467_2023_41722_MOESM9_ESM.xlsx-PC3_PosteriorGenes-GeneName
Caption: Neuronal cell types are distributed non-uniformly in the thalamus**6**  Supplementary Data 6
Genes (100): ACOT12 ACTL7A ADAMTS16 ADCYAP1R1 APC ASTN1 BEND4 BMPER CA10 CACNB1 CATSPER4 CCDC27 CCKBR CFAP299 CLSTN2 CSMD1 CSMD3 CSPG5 DCLK2 DCLK3 DCT DOC2A FBXW12 FGF5 GALNTL5 GJB5 GLB1L3 GLRA3 GPM6A HAP1 HS3ST2 HTR1A HTR2A ICAM5 IGFBPL1 INSL5 INSM1 IQCJ KSR2 L1CAM LHFPL1 LRFN1 LRFN5 MAPK4 MAPRE3 MASP1 MC4R MEPE NBEA NDST3 NELL1 NETO1 NEUROD2 NLGN1 NOL4 NTSR1 OPHN1 PABPC1L2A PABPC1L2B PAX2 PAX7 PCDH19 PCDHA11 PCDHGA9 PCP4L1 PLCH1 PTCHD1 PTH2R RAB26 RAB27B RFPL3 RORB RTN4RL2 SCARA3 SCN2A SCN3B SEZ6 SLC13A5 SLC25A41 SLC26A8 SLC30A3 SLN ST6GAL2 SUSD5 SVOP SYT12 SYT16 TAS2R3 TBC1D26 TINAG TMC2 TNIK TPH2 TRHR TRIM48 TRIM54 TRPC5 UNC13C VSX2 YIPF7

Column: 41467_2023_41722_MOESM16_ESM.xlsx-PC3_PosteriorDiseaseGenes-Mental_Disorders
Caption: enriched for mood disorders, and was linked to serotonin related genes (HTR1A/HTR2B/TPH2; Supplementary Data **13**)  Supplementary Data 13
Genes (20): ADCYAP1R1 ASTN1 CCKBR CLSTN2 CSMD1 DOC2A GPM6A HAP1 HTR1A HTR2A L1CAM NDST3 NEUROD2 NLGN1 OPHN1 PCDH19 PTCHD1 SCN2A SLC30A3 TPH2

Column: 41467_2023_41722_MOESM16_ESM.xlsx-PC3_PosteriorDiseaseGenes-Panic_Disorder
Caption: enriched for mood disorders, and was linked to serotonin related genes (HTR1A/HTR2B/TPH2; Supplementary Data **13**)  Supplementary Data 13
Genes (7): ASTN1 CCKBR GLRA3 HTR1A HTR2A NEUROD2 TPH2

Column: 41467_2023_41722_MOESM16_ESM.xlsx-PC3_PosteriorDiseaseGenes-Eating_Disorders
Caption: enriched for mood disorders, and was linked to serotonin related genes (HTR1A/HTR2B/TPH2; Supplementary Data **13**)  Supplementary Data 13
Genes (9): ADCYAP1R1 ASTN1 CCKBR HTR1A HTR2A MC4R NLGN1 NTSR1 TPH2

Column: 41467_2023_41722_MOESM16_ESM.xlsx-PC3_PosteriorDiseaseGenes-Anxiety_Disorders
Caption: enriched for mood disorders, and was linked to serotonin related genes (HTR1A/HTR2B/TPH2; Supplementary Data **13**)  Supplementary Data 13
Genes (7): ADCYAP1R1 CCKBR HTR1A HTR2A NEUROD2 NLGN1 TPH2

Column: 41467_2023_41722_MOESM13_ESM.xlsx-PC1_Genes-Negative_prenatal
Caption: Differential expression of several prenatally-enriched genes was identified across the medial-lateral axis (Supplementary Data **10**)  Supplementary Data 10
Genes (22): APLNR CCNA1 CNR1 DLX1 DYDC2 EFNB3 FAM181A FSD1L FZD3 GDPD2 GLRA2 GLTPD2 GNG4 LPAR4 MGAT4C NUDT11 OCA2 PKIA REEP1 SCN3A SLIT1 TRH

Column: 41467_2023_41722_MOESM13_ESM.xlsx-PC1_Genes-Negative_postnatal
Caption: Differential expression of several prenatally-enriched genes was identified across the medial-lateral axis (Supplementary Data **10**)  Supplementary Data 10
Genes (20): ALK AQP4 DRC11 ENKUR GABRG1 GABRG3 GDA GPRASP3 HTR2C ITM2C NGB PANX2 PLCXD3 RTBDN SLC1A3 SLC7A11 SPAG6 SYT17 SYT4 ZCCHC12

Column: 41467_2023_41722_MOESM13_ESM.xlsx-PC1_Genes-Positive_postnatal
Caption: Differential expression of several prenatally-enriched genes was identified across the medial-lateral axis (Supplementary Data **10**)  Supplementary Data 10
Genes (69): ADAM11 ADAM23 ADARB2 ADORA1 AMZ1 ANO4 ASPNAT ATP2B2 ATP2B3 CD99L2 CHRNA2 CKMT1A CKMT1B CNDP1 CNTN2 CPLX1 EHD3 ELMO1 FNDC5 GABBR2 GABRB2 GLDN GNG13 GRAMD1B GRID1 GRM1 HHIP HSPA12A KCNA1 KCNA2 KNDC1 KRT222 LHFPL3 LMTK1 LRTM2 LYPD5 NDRG3 NEFM NEU4 NIPA1 OLIG2 OPALIN OSBP2 PAK1 PEX5L PLEKHH1 PLLP PPFIA4 PPM1H PRRT3 PVALB RASGRF1 RGS7BP RNF157 RNF208 SCN1B SCN8A SEC14L5 SLC24A2 SNCB SNPH SYT3 TMEM151A TMEM38A TRPC3 YPEL4 ZDHHC22 ZMAT4 ZNF365

Column: 41467_2023_41722_MOESM13_ESM.xlsx-PC2_Genes-Negative_prenatal
Caption: Differential expression of several prenatally-enriched genes was identified across the medial-lateral axis (Supplementary Data **10**)  Supplementary Data 10
Genes (14): ARK2C BCHE CNIH2 GBX2 KCNB2 KIAA0319 LRRC7 NOG PCDHB15 SNCAIP ZIC1 ZIC2 ZIC4 ZIC5

Column: 41467_2023_41722_MOESM13_ESM.xlsx-PC2_Genes-Negative_postnatal
Caption: Differential expression of several prenatally-enriched genes was identified across the medial-lateral axis (Supplementary Data **10**)  Supplementary Data 10
Genes (35): ABHD12B ADRA1D AK5 ANKS1B CA7 CACNB2 CACNB4 CALB1 CAMK2B CDH22 CIT CPNE7 CPNE9 CRH DAGLA DDAH1 HRH3 INSM2 IPCEF1 KCNF1 LRRTM1 MTUS2 PCP4 PLCB1 PRKCG PSD3 PTHLH RAPGEF4 RPH3A STX1A SUSD4 TMEM132E TRIM9 UBL4B VWC2

Column: 41467_2023_41722_MOESM13_ESM.xlsx-PC2_Genes-Positive_prenatal
Caption: Differential expression of several prenatally-enriched genes was identified across the medial-lateral axis (Supplementary Data **10**)  Supplementary Data 10
Genes (13): AFF2 CLIP2 DPYSL2 GOLGA7B GRID2 HBQ1 KBTBD11 NKAIN1 RUNDC3B SLC35F1 SMOC1 TMEFF1 TUBB2B

Column: 41467_2023_41722_MOESM13_ESM.xlsx-PC2_Genes-Positive_postnatal
Caption: Differential expression of several prenatally-enriched genes was identified across the medial-lateral axis (Supplementary Data **10**)  Supplementary Data 10
Genes (46): CDH20 CHADL CHI3L1 CHST6 CLDND1 CNTNAP4 CRYAB CTNNA3 DAAM2 EDIL3 FAM81A FGF1 FMNL2 GALNT13 GPD1 HABP4 HEPACAM JAKMIP3 KLRC2 LHPP MAST3 MBP NEBL NOS1 NPM2 NUAK1 PAIP2B PAQR6 PDIA2 PEA15 PLCL1 PLEKHB1 RALYL RFTN2 RHBDL3 S100B SCRG1 SEC14L2 SLC7A14 SLCO1A2 SPARCL1 TCEAL6 TMEM196 TRIM2 TTYH1 USH1C

Column: 41467_2023_41722_MOESM13_ESM.xlsx-PC3_Genes-Negative_prenatal
Caption: Differential expression of several prenatally-enriched genes was identified across the medial-lateral axis (Supplementary Data **10**)  Supplementary Data 10
Genes (8): FAM181B KIAA1549 KLHDC8A PHF21B POU3F3 RAB33A RASGEF1C SOX1

Column: 41467_2023_41722_MOESM13_ESM.xlsx-PC3_Genes-Negative_postnatal
Caption: Differential expression of several prenatally-enriched genes was identified across the medial-lateral axis (Supplementary Data **10**)  Supplementary Data 10
Genes (21): ABLIM2 ATP10B BEST1 CAP2 CNTN3 DKK3 ENTPD2 FAM131C GREM1 KLHL4 LYNX1 MAP6D1 NRSN1 PCDH10 PCDH9 PDE8B PRNP PRUNE2 RCAN2 SLC10A4 SYNGR3

Column: 41467_2023_41722_MOESM13_ESM.xlsx-PC3_Genes-Positive_prenatal
Caption: Differential expression of several prenatally-enriched genes was identified across the medial-lateral axis (Supplementary Data **10**)  Supplementary Data 10
Genes (12): ADCYAP1R1 CSPG5 DCLK2 GPM6A IGFBPL1 INSM1 L1CAM LRFN1 NOL4 PCDH19 SEZ6 ST6GAL2

Column: 41467_2023_41722_MOESM13_ESM.xlsx-PC3_Genes-Positive_postnatal
Caption: Differential expression of several prenatally-enriched genes was identified across the medial-lateral axis (Supplementary Data **10**)  Supplementary Data 10
Genes (17): CCKBR DOC2A GLRA3 HAP1 LHFPL1 LRFN5 MC4R PCP4L1 PLCH1 PTCHD1 RAB26 SCARA3 SLC13A5 SUSD5 SYT12 SYT16 UNC13C

Column: 41467_2023_41722_MOESM8_ESM.xlsx-HumanGenesPCs-GeneName
Caption: mPC1 loadings of homologous genes common to both datasets (n = 212; Supplementary Data **5**)  Supplementary Data 5
Genes (2207): A2ML1 AAK1 ABAT ABCA2 ABCA3 ABCC12 ABCC8 ABCD2 ABCG4 ABCG8 ABHD12B ABI2 ABLIM2 ACBD7 ACOT12 ACOT7 ACP4 ACRV1 ACSBG1 ACSL6 ACTL6B ACTL7A ACTL8 ACTN2 ACTR3B ACVR1C ADAD2 ADAM11 ADAM22 ADAM23 ADAM29 ADAMTS16 ADAMTS18 ADAMTS8 ADAP1 ADARB2 ADCY1 ADCY2 ADCY8 ADCYAP1 ADCYAP1R1 ADD2 ADIG ADORA1 ADRA1B ADRA1D ADRB1 AFF2 AGAP2 AGAP3 AGBL1 AGBL4 AGPAT4 AGT AHSG AIF1L AIFM3 AIRE AJAP1 AK5 AKAP14 AKAP5 AKAP6 ALDOC ALK ALOX12B ALOXE3 ALPI ALPP ALX3 AMBN AMH AMPH AMZ1 ANK2 ANKFN1 ANKRD13B ANKRD18B ANKRD2 ANKRD24 ANKRD33B ANKRD34B ANKRD34C ANKRD45 ANKRD62 ANKS1B ANLN ANO3 ANO4 ANP32D AP3B2 APBA1 APBA2 APBB1 APC APC2 APLN APLNR APLP1 APOD APOE AQP4 AQP6 ARC ARHGDIG ARHGEF4 ARHGEF9 ARID3C ARK2C ARMC3 ARMH4 ARNT2 ARPP19 ARSF ART3 ARX ASB10 ASB18 ASCL1 ASPDH ASPHD1 ASPHD2 ASPNAT ASRGL1 ASTN1 ASTN2 ASXL3 ATCAY ATL1 ATOH7 ATP10B ATP13A4 ATP13A5 ATP1A2 ATP1A3 ATP1B2 ATP1B4 ATP2B2 ATP2B3 ATP4B ATP6V0A1 ATP6V0E2 ATP6V1G2 ATP8A1 ATP8A2 ATP9A ATRNL1 B3GALT1 B3GALT2 B3GAT1 B3GAT2 B3GNT4 B4GALNT1 B4GALNT4 B4GALT6 BAALC BAAT BASP1 BBOX1 BCAN BCAS1 BCHE BDNF BEGAIN BEND4 BEND6 BEST1 BEST2 BEST3 BEX1 BEX2 BEX5 BHLHE22 BHMT BLID BMERB1 BMP7 BMPER BMPR1B BRS3 BRSK1 BRSK2 BSCL2 BSN BSND BTBD16 BTBD17 BTBD8 C10orf105 C10orf53 C10orf62 C10orf90 C11orf87 C12orf76 C14orf132 C1QL1 C1QL2 C1QL4 C1QTNF4 C1orf216 C1orf87 C1orf94 C20orf144 C22orf42 C2orf72 C2orf80 C3orf22 C3orf49 C3orf70 C4orf50 C6orf118 C8orf34 C9orf50 CA10 CA11 CA14 CA5A CA7 CABP1 CABP5 CABP7 CABYR CACNA1A CACNA1B CACNA1E CACNA1G CACNA1I CACNA1S CACNA2D1 CACNA2D3 CACNB1 CACNB2 CACNB4 CACNG1 CACNG2 CACNG3 CACNG4 CACNG5 CACNG6 CACNG7 CACNG8 CADM2 CADM3 CADM4 CADPS CALB1 CALB2 CALHM1 CALM3 CALN1 CALY CAMK1D CAMK1G CAMK2A CAMK2B CAMK2N1 CAMK2N2 CAMK4 CAMKK1 CAMKV CAP2 CAPN3 CAPSL CARTPT CASKIN1 CASQ1 CATSPER4 CAVIN4 CBLN1 CBLN2 CBLN4 CBS CCDC136 CCDC27 CCDC74B CCDC85A CCDC85B CCDC88A CCK CCKAR CCKBR CCL1 CCNA1 CD200 CD38 CD99L2 CDH10 CDH12 CDH13 CDH18 CDH2 CDH20 CDH22 CDH4 CDH6 CDH7 CDH8 CDH9 CDK5R1 CDK5R2 CDKL2 CDKL5 CDKN2D CECR2 CELF3 CELSR2 CELSR3 CEND1 CEP15 CERCAM CFAP107 CFAP276 CFAP299 CFAP90 CFAP95 CFAP97D1 CGB2 CGREF1 CH25H CHADL CHD5 CHGA CHGB CHI3L1 CHI3L2 CHL1 CHN1 CHRM1 CHRM3 CHRM4 CHRM5 CHRNA2 CHRNA4 CHRNA6 CHRNA9 CHRNB2 CHRNB3 CHST1 CHST10 CHST6 CHST8 CIDEA CIMIP5 CIMIP6 CIT CITED1 CKB CKMT1A CKMT1B CLASP2 CLCA4 CLCN4 CLDN10 CLDN11 CLDND1 CLEC2L CLIP2 CLIP3 CLSTN1 CLSTN2 CLSTN3 CLU CLVS2 CMTM4 CMTM5 CNDP1 CNGA3 CNGB1 CNIH2 CNIH3 CNKSR2 CNMD CNNM1 CNP CNPY1 CNR1 CNRIP1 CNTFR CNTN1 CNTN2 CNTN3 CNTN5 CNTN6 CNTNAP1 CNTNAP2 CNTNAP4 CNTNAP5 COL11A1 COL11A2 COL20A1 COL9A3 CORO2B CORT CPE CPEB1 CPLX1 CPLX2 CPLX3 CPNE4 CPNE5 CPNE6 CPNE7 CPNE9 CPT1C CRABP1 CRB1 CRB2 CREG2 CRH CRHBP CRHR1 CRLF1 CRMP1 CRTAC1 CRTC1 CRYAB CRYGA CRYGD CRYM CSAG1 CSDC2 CSMD1 CSMD2 CSMD3 CSN1S1 CSPG5 CSRNP3 CTNNA2 CTNNA3 CTNND2 CTTNBP2 CTXN1 CTXN2 CTXN3 CUX2 CX3CL1 CX3CR1 CXXC4 CYFIP2 CYP17A1 CYP26A1 CYP26C1 CYP46A1 CYP4A11 CYRIA DAAM2 DAB1 DACH2 DACT3 DAGLA DAND5 DAO DBNDD1 DBNDD2 DBX2 DCAF12L2 DCAF8L2 DCC DCLK1 DCLK2 DCLK3 DCT DCX DDAH1 DDN DDX25 DDX4 DGKB DGKG DGKI DHRS7C DIO2 DIRAS1 DIRAS2 DISP2 DKK3 DLEU7 DLG2 DLG4 DLGAP1 DLGAP2 DLGAP3 DLK2 DLL3 DLX1 DLX2 DLX6 DMBX1 DMRT1 DMRT2 DMRT3 DMRTA2 DNAH17 DNAH7 DNAH9 DNAJC12 DNAJC5G DNAJC6 DNER DNM1 DNM3 DOC2A DOCK10 DOCK3 DOCK4 DOK5 DOK6 DPF1 DPF3 DPP10 DPP6 DPYSL2 DPYSL4 DPYSL5 DRC11 DRC5 DRD1 DRD3 DRD5 DRGX DRP2 DSCAM DSCAML1 DSEL DTNA DUSP26 DUSP8 DUSP9 DYDC2 DYNC1I1 EDIL3 EEF1A2 EFCAB5 EFHB EFHD1 EFNA2 EFNA3 EFNB3 EFR3B EGR3 EGR4 EHD3 EIF4E1B ELAVL2 ELAVL3 ELAVL4 ELMO1 ELMOD1 ELOVL2 ELOVL4 EMX1 EMX2 EN2 ENC1 ENHO ENKUR ENO2 ENOX1 ENPP6 ENTPD2 ENTREP2 EPCIP EPHA4 EPHA5 EPHA6 EPHA8 EPHB1 EPHB6 EPHX4 ERAS ERBB4 ERC2 ERMN ETV1 ETV5 EVI2A EXD1 EXTL1 EYA1 EZHIP FA2H FABP1 FABP3 FABP6 FABP7 FADS1 FADS2 FADS6 FAIM2 FAM107A FAM124A FAM131A FAM131B FAM131C FAM133A FAM135B FAM167A FAM168A FAM169A FAM171A2 FAM171B FAM178B FAM181A FAM181B FAM184A FAM187B FAM241B FAM43B FAM47C FAM78B FAM81A FAM9C FAT3 FATE1 FAXC FBN3 FBXL16 FBXL2 FBXO2 FBXO40 FBXO41 FBXW12 FBXW7 FCGR1A FCHO1 FERD3L FETUB FEZ1 FEZF1 FEZF2 FFAR1 FGF1 FGF12 FGF13 FGF14 FGF22 FGF5 FGF8 FGF9 FGFBP3 FIBCD1 FIMP1 FJX1 FLRT1 FMN2 FMNL2 FNDC4 FNDC5 FOLH1 FOXB2 FOXD4L3 FOXE1 FOXL2 FREM3 FRMD5 FRMPD1 FRMPD2 FRMPD3 FRMPD4 FSD1 FSD1L FSTL4 FSTL5 FUT9 FXYD6 FXYD7 FZD3 G6PC1 GABBR1 GABBR2 GABRA1 GABRA2 GABRA3 GABRA4 GABRA5 GABRA6 GABRB1 GABRB2 GABRB3 GABRD GABRG1 GABRG2 GABRG3 GAD1 GAD2 GAL GAL3ST1 GAL3ST3 GALNT13 GALNT17 GALNT8 GALNT9 GALNTL5 GALNTL6 GALR1 GALR3 GAP43 GAPDHS GARIN1B GAS7 GAST GBX1 GBX2 GCM2 GDA GDAP1 GDAP1L1 GDF1 GDF5 GDI1 GDPD1 GDPD2 GFAP GFOD1 GGN GHRH GHRHR GJB1 GJB5 GJB6 GJC2 GJD2 GJD4 GKN1 GLB1L3 GLDC GLDN GLP2R GLRA1 GLRA2 GLRA3 GLRB GLT1D1 GLTPD2 GNAL GNAO1 GNAT1 GNAZ GNG13 GNG2 GNG3 GNG4 GOLGA6C GOLGA7B GPC5 GPD1 GPM6A GPM6B GPR101 GPR12 GPR137C GPR139 GPR149 GPR150 GPR158 GPR162 GPR17 GPR173 GPR19 GPR21 GPR22 GPR26 GPR27 GPR3 GPR37 GPR37L1 GPR45 GPR52 GPR6 GPR61 GPR62 GPR75 GPR78 GPR83 GPR85 GPR88 GPRASP1 GPRASP2 GPRASP3 GPRC5B GPRIN1 GRAMD1B GREM1 GRHL3 GRIA1 GRIA2 GRIA3 GRIA4 GRID1 GRID2 GRIK1 GRIK2 GRIK3 GRIK4 GRIK5 GRIN1 GRIN2A GRIN2C GRIN2D GRIN3A GRM1 GRM2 GRM3 GRM4 GRM5 GRM6 GRM7 GRM8 GRP GSG1 GSG1L GSX1 GUCA1A GUCA1C GUCY1A2 GUCY1B1 GUCY2F HABP4 HAMP HAP1 HAPLN1 HAPLN2 HAPLN4 HBM HBQ1 HCN1 HCN2 HCN4 HCRTR1 HCRTR2 HDGFL1 HECW1 HEPACAM HES5 HES6 HEY1 HGFAC HHATL HHIP HHIPL1 HIPK2 HMGCLL1 HMSD HMX1 HOMER1 HORMAD2 HOXD1 HPCA HPCAL4 HPR HR HRH3 HRK HS3ST2 HS3ST4 HS3ST5 HS6ST2 HS6ST3 HSD11B1L HSF2BP HSPA12A HSPA2 HSPB3 HTR1A HTR1B HTR1D HTR1E HTR2A HTR2C HTR3B HTR4 HTR5A HTR6 HYDIN IBSP ICA1L ICAM5 IDS IFNA1 IGDCC3 IGFBPL1 IGFL4 IGFN1 IGLON5 IGSF1 IGSF11 IGSF21 IL17D IL1A IL1RAPL1 ILDR2 IMPG1 INA INHBC INPP5F INSL5 INSM1 INSM2 INSYN1 INSYN2A IPCEF1 IQCF3 IQCJ IQSEC3 IRS4 IRX1 ISLR2 ITGB8 ITIH2 ITM2C ITPKA JAKMIP1 JAKMIP2 JAKMIP3 JPH1 JPH3 JPH4 KBTBD11 KBTBD6 KCNA1 KCNA2 KCNA4 KCNA6 KCNAB2 KCNB1 KCNB2 KCNC1 KCNC2 KCNC3 KCND2 KCND3 KCNF1 KCNG2 KCNG3 KCNG4 KCNH1 KCNH3 KCNH4 KCNH5 KCNH7 KCNH8 KCNIP1 KCNIP2 KCNIP3 KCNIP4 KCNJ10 KCNJ11 KCNJ16 KCNJ3 KCNJ4 KCNJ6 KCNJ9 KCNK1 KCNK10 KCNK12 KCNK2 KCNK4 KCNK9 KCNMB2 KCNMB4 KCNN1 KCNN2 KCNN3 KCNQ2 KCNQ3 KCNQ5 KCNS1 KCNS2 KCNT1 KCNV1 KCTD16 KCTD4 KCTD8 KHDC1 KHDRBS2 KHDRBS3 KIAA0319 KIAA0513 KIAA1549 KIAA1755 KIF1A KIF1B KIF21A KIF21B KIF3A KIF3C KIF5A KIF5C KIF6 KIFAP3 KIRREL2 KIRREL3 KISS1R KLF1 KLHDC8A KLHL1 KLHL2 KLHL32 KLHL34 KLHL35 KLHL4 KLK5 KLK6 KLK7 KLRC2 KLRC3 KLRC4 KNCN KNDC1 KNG1 KPRP KREMEN2 KRT222 KRT3 KRT31 KRT33B KRT77 KRT78 KRT83 KRTAP13-1 KRTAP5-7 KRTAP8-1 KSR2 L1CAM LAMA1 LARP6 LCE1C LCE1E LCE3C LCN1 LCN15 LCNL1 LCTL LGI1 LGI3 LGR5 LHFPL1 LHFPL3 LHFPL4 LHFPL5 LHPP LHX2 LHX3 LHX6 LILRA4 LIN28B LINGO1 LINGO2 LINGO3 LIX1 LMO1 LMO3 LMTK1 LMTK3 LONRF2 LPA LPAR4 LPL LPO LRFN1 LRFN2 LRFN5 LRIG1 LRIT1 LRIT2 LRP1B LRP2 LRP2BP LRP4 LRP8 LRRC24 LRRC38 LRRC3B LRRC4 LRRC4B LRRC4C LRRC52 LRRC55 LRRC63 LRRC7 LRRC8B LRRC9 LRRN1 LRRN2 LRRN3 LRRTM1 LRRTM2 LRRTM3 LRRTM4 LRTM2 LSAMP LUZP2 LY6H LYNX1 LYPD1 LYPD5 LYPD6 LYZL4 LZTS1 MAEL MAG MAGEA1 MAGEA12 MAGEA6 MAGEC1 MAGEC3 MAGED4B MAGEE1 MAGEE2 MAGEL2 MAGI2 MAL MAMLD1 MANEAL MAP1A MAP1B MAP2 MAP3K10 MAP3K9 MAP6 MAP6D1 MAP7D2 MAPK10 MAPK4 MAPK8IP1 MAPK8IP2 MAPRE3 MAPT MARK1 MAS1 MASP1 MAST1 MAST3 MATK MATN3 MBP MC3R MC4R MCCD1 MCF2 MCF2L2 MCHR1 MCHR2 MDGA2 MDH1B MED12L MEF2C MEGF10 MEGF11 MEPE METRN MFAP3L MGAT3 MGAT4C MGAT5B MINAR2 MIOX MIP MKRN3 MLC1 MLLT11 MMD MMD2 MMP16 MMP17 MMP24 MOAP1 MOBP MOG MORC1 MORN4 MOS MPP2 MPPED1 MRAP2 MRAS MRO MS4A15 MSANTD1 MSI1 MSMP MSTN MT3 MTMR7 MTNR1B MTSS2 MTUS2 MUC6 MYADML2 MYBPC1 MYBPH MYBPHL MYCN MYEF2 MYH15 MYH2 MYH7 MYLK2 MYMK MYO16 MYO5A MYOD1 MYOG MYRIP MYT1 MYT1L NAA11 NACAD NALCN NALF1 NALF2 NANOS3 NAP1L2 NAP1L3 NAP1L5 NAPB NAT14 NAV3 NBEA NCALD NCAM1 NCAM2 NCAN NCDN NDP NDRG2 NDRG3 NDRG4 NDST3 NDST4 NEBL NECAB1 NECAB2 NEFH NEFM NEGR1 NELL1 NELL2 NETO1 NEU2 NEU4 NEUROD1 NEUROD2 NEUROD6 NEUROG2 NEUROG3 NEXMIF NFASC NGB NGEF NHLH1 NHLH2 NICOL1 NIPA1 NIPAL4 NKAIN1 NKAIN2 NKAIN3 NKAIN4 NKIRAS1 NKX1-2 NKX2-1 NKX2-2 NKX2-8 NKX6-2 NLGN1 NLGN2 NLGN3 NLGN4X NLGN4Y NLRP10 NMB NMBR NME5 NMNAT2 NNAT NOG NOL4 NOS1 NOS1AP NOVA1 NOVA2 NPAS1 NPAS3 NPAS4 NPB NPBWR1 NPFFR1 NPHS2 NPM2 NPPA NPPC NPTX1 NPTX2 NPTXR NPY NPY2R NPY5R NR0B1 NR2E1 NRCAM NRG3 NRGN NRIP3 NRN1 NRSN1 NRSN2 NRXN1 NRXN2 NRXN3 NSF NT5C1A NT5DC3 NTN3 NTNG1 NTNG2 NTRK2 NTRK3 NTSR1 NTSR2 NUAK1 NUDT10 NUDT11 NWD1 NXPH1 NXPH2 NXPH3 NXPH4 NYX OBP2B OCA2 OCM2 ODAD3 OGDHL OLFM1 OLFM2 OLFM3 OLIG1 OLIG2 OLR1 OMG ONECUT1 ONECUT2 OPALIN OPCML OPHN1 OPN4 OPRD1 OPRK1 OPRL1 OPRM1 OR10A4 OR10H1 OR10H2 OR10H5 OR13J1 OR14I1 OR1E1 OR1F1 OR2H2 OR2L13 OR2L2 OR2M4 OR2T33 OR2T4 OR2W3 OR3A2 OR4F21 OR4N2 OR52W1 OR9A2 OSBP2 OSBPL6 OSTN OTOS OTUD7A OTX1 OXT OXTR P2RX3 P2RX6 P2RX7 P2RY12 PABPC1L2A PABPC1L2B PACC1 PACSIN1 PADI2 PAH PAIP2B PAK1 PAK6 PALM PALM2AKAP2 PANX2 PAQR4 PAQR6 PAQR8 PAQR9 PATE1 PATE2 PAX1 PAX2 PAX4 PAX6 PAX7 PBOV1 PCBP3 PCDH10 PCDH11X PCDH11Y PCDH15 PCDH17 PCDH19 PCDH7 PCDH8 PCDH9 PCDHA1 PCDHA11 PCDHA13 PCDHA3 PCDHA5 PCDHA8 PCDHA9 PCDHAC1 PCDHAC2 PCDHB10 PCDHB15 PCDHB2 PCDHB6 PCDHGA1 PCDHGA3 PCDHGA4 PCDHGA5 PCDHGA7 PCDHGA9 PCDHGB1 PCDHGB2 PCDHGC3 PCDHGC4 PCDHGC5 PCLO PCP4 PCP4L1 PCSK1 PCSK1N PCSK2 PCSK6 PCYT1B PDE1A PDE1B PDE1C PDE2A PDE4B PDE4DIP PDE6H PDE8B PDIA2 PDP1 PDXP PDYN PDZD2 PDZD4 PDZD7 PEA15 PEG10 PEX5L PFN2 PGA3 PGAM2 PGAP4 PGBD5 PGC PGM2L1 PHACTR1 PHACTR3 PHF21B PHKG1 PHLPP1 PHYHIP PIPOX PIRT PITPNM3 PITX3 PJA1 PKD2L1 PKIA PLA2G2C PLAAT1 PLCB1 PLCH1 PLCL1 PLCXD3 PLD5 PLEKHB1 PLEKHH1 PLLP PLP1 PLSCR5 PLXNA4 PLXNB3 PMP2 PNCK PNLDC1 PNMA1 PNMA2 PNMA3 PNMA5 PNMA6A PNMA8A PNMA8B PNOC PNPLA5 PODXL2 POPDC3 POU3F1 POU3F2 POU3F3 POU3F4 POU6F2 PPEF1 PPFIA2 PPFIA3 PPFIA4 PPM1E PPM1H PPP1R14C PPP1R16B PPP1R1A PPP1R1B PPP1R3F PPP1R9A PPP2R2B PPP2R2C PPP3CA PPP3R2 PPP4R4 PRB1 PRB2 PRDM12 PRDM8 PREPL PRG3 PRICKLE2 PRKACB PRKACG PRKAR1B PRKCA PRKCB PRKCE PRKCG PRKCZ PRLHR PRMT8 PRNP PRODH PRODH2 PRPH2 PRR18 PRR7 PRRG3 PRRT1 PRRT2 PRRT3 PRTFDC1 PRUNE2 PSAT1 PSD PSD2 PSD3 PSG11 PSPN PSRC1 PTCHD1 PTF1A PTH2R PTHLH PTN PTPN5 PTPRD PTPRN PTPRN2 PTPRO PTPRR PTPRT PTPRZ1 PTTG2 PURG PVALB PWWP3B PYDC1 PYGM QDPR QRFPR R3HDM1 RAB11FIP4 RAB15 RAB26 RAB27B RAB33A RAB39B RAB3A RAB3B RAB3C RAB40B RAB6B RAB9B RAD51AP2 RALYL RANBP3L RAP1GAP RAP2A RAPGEF4 RAPGEFL1 RASAL1 RASGEF1A RASGEF1C RASGRF1 RASGRF2 RASGRP1 RASL10A RASL11B RASSF2 RCAN2 RCOR2 REEP1 REEP2 RELL2 RELN RESP18 RETNLB RFPL3 RFTN2 RFX4 RGMA RGR RGS11 RGS20 RGS4 RGS6 RGS7 RGS7BP RGS8 RHBDL1 RHBDL2 RHBDL3 RHCG RHO RIMBP2 RIMKLA RIMS1 RIMS2 RIMS3 RIMS4 RIT2 RLBP1 RND1 RND2 RNF112 RNF157 RNF175 RNF182 RNF208 RNFT2 ROBO2 ROM1 ROPN1 ROPN1B RORB ROS1 RPE65 RPH3A RPRM RPRML RPS6KL1 RS1 RSPO2 RSPO4 RTBDN RTL1 RTL4 RTL9 RTN1 RTN3 RTN4R RTN4RL1 RTN4RL2 RTP1 RUNDC3A RUNDC3B RXFP1 RXFP2 RXFP3 RYR1 RYR2 RYR3 S100A1 S100B S1PR5 SAG SALL1 SALL2 SALL3 SAMD14 SATB2 SBK1 SCAMP5 SCARA3 SCD SCD5 SCG2 SCG3 SCG5 SCN1A SCN1B SCN2A SCN2B SCN3A SCN3B SCN8A SCRG1 SCRN1 SCRT2 SDC3 SDR16C5 SDS SEC14L2 SEC14L3 SEC14L5 SEC61A2 SEMA3E SEMA4F SEMA5B SEMA6B SEMG1 SEMG2 SERP2 SERPINA3 SERPINE2 SERPINI1 SERPINI2 SEZ6 SEZ6L SEZ6L2 SFTPC SFXN5 SGCZ SGIP1 SGK2 SGSM1 SGTB SH2D5 SH3GL2 SH3GL3 SH3TC2 SHANK1 SHC3 SHC4 SHD SHISA4 SHISAL1 SHOX SI SIAH3 SIM2 SIRPA SLAIN1 SLC10A4 SLC12A1 SLC12A5 SLC13A5 SLC14A1 SLC14A2 SLC15A2 SLC16A9 SLC17A6 SLC17A7 SLC17A8 SLC1A1 SLC1A2 SLC1A3 SLC1A4 SLC1A6 SLC22A10 SLC22A12 SLC22A17 SLC22A25 SLC22A6 SLC22A7 SLC22A8 SLC22A9 SLC24A2 SLC24A4 SLC24A5 SLC25A18 SLC25A22 SLC25A41 SLC26A8 SLC26A9 SLC2A13 SLC2A6 SLC30A10 SLC30A3 SLC32A1 SLC34A1 SLC35F1 SLC35F3 SLC35F4 SLC38A8 SLC39A10 SLC39A12 SLC45A1 SLC4A10 SLC4A3 SLC4A4 SLC4A8 SLC4A9 SLC5A11 SLC6A1 SLC6A11 SLC6A12 SLC6A13 SLC6A15 SLC6A17 SLC6A18 SLC6A5 SLC6A7 SLC7A10 SLC7A11 SLC7A14 SLC7A5 SLC8A2 SLC8A3 SLC9A6 SLCO1A2 SLCO1C1 SLIT1 SLITRK1 SLITRK2 SLITRK3 SLITRK4 SLITRK5 SLN SMCP SMIM43 SMOC1 SMYD1 SNAP25 SNAP91 SNCA SNCAIP SNCB SNCG SNN SNORC SNPH SNRPN SNTG1 SNX10 SNX22 SNX31 SNX32 SOBP SOFU1 SOHLH1 SORCS1 SORCS2 SORCS3 SOX1 SOX10 SOX11 SOX15 SOX2 SOX21 SOX3 SOX8 SOX9 SP7 SP8 SP9 SPACA5 SPACDR SPAG6 SPARCL1 SPATA19 SPATA22 SPATA31G1 SPATS1 SPEF1 SPEM2 SPHKAP SPINK8 SPINK9 SPMAP2 SPMIP6 SPOCD1 SPOCK1 SPOCK2 SPOCK3 SPP1 SPRED3 SPRN SPRR1A SPRR2E SPRR2G SPSB4 SPTB SPTBN2 SPTBN4 SPTSSB SRARP SRGAP3 SRPK2 SRY SST SSTR1 SSTR2 SSTR4 ST18 ST6GAL2 ST6GALNAC5 ST8SIA2 ST8SIA3 ST8SIA5 STAC2 STAR STH STK32A STK32C STMN1 STMN2 STMN3 STMN4 STON2 STOX1 STOX2 STX1A STX1B STXBP1 STXBP5L STYK1 SULT1C4 SULT4A1 SUSD4 SUSD5 SV2A SV2B SV2C SVOP SYCE1 SYN1 SYN3 SYNGR1 SYNGR3 SYNGR4 SYNJ1 SYNPR SYP SYT1 SYT10 SYT11 SYT12 SYT13 SYT14 SYT16 SYT17 SYT2 SYT3 SYT4 SYT5 SYT6 SYT7 SYT9 TAC1 TAC3 TACR3 TAFA1 TAFA2 TAFA4 TAFA5 TAGLN3 TAL2 TAS2R1 TAS2R3 TAS2R43 TBC1D24 TBC1D26 TBC1D28 TBR1 TBX15 TCEAL2 TCEAL5 TCEAL6 TCEAL7 TCERG1L TDRD9 TECTA TEKT1 TEKT2 TEKTL1 TEX15 TEX26 TF TFR2 THEM5 THRA THY1 TIAM1 TIMP4 TINAG TLCD3B TLCD5 TLL2 TLN2 TLX1 TLX2 TMC2 TMC7 TMCC2 TMEFF1 TMEFF2 TMEM108 TMEM121 TMEM121B TMEM130 TMEM132A TMEM132B TMEM132D TMEM132E TMEM144 TMEM145 TMEM151A TMEM151B TMEM158 TMEM160 TMEM163 TMEM169 TMEM170B TMEM174 TMEM179 TMEM196 TMEM198 TMEM215 TMEM240 TMEM278 TMEM38A TMEM59L TMEM63C TMEM74 TMEM89 TMIE TMOD2 TMPRSS5 TNIK TNK2 TNNT1 TNP1 TNR TP53TG3 TP53TG5 TPH2 TPPP TRAM1L1 TREM2 TREML1 TRH TRHR TRIM2 TRIM36 TRIM37 TRIM43 TRIM46 TRIM48 TRIM49 TRIM54 TRIM59 TRIM67 TRIM71 TRIM72 TRIM9 TRIML2 TRMT9B TRO TRPC3 TRPC5 TRPC7 TRPM3 TRPM8 TRPV5 TSC22D4 TSGA13 TSHB TSPAN16 TSPAN19 TSPAN5 TSPAN7 TTBK1 TTC29 TTC36 TTC9B TTLL7 TTLL8 TTLL9 TTPA TTYH1 TTYH2 TUB TUBA1A TUBA8 TUBB2A TUBB2B TYRO3 UBE2QL1 UBL4B UCHL1 UCN UGT1A9 UGT2B10 UGT8 UMOD UNC13A UNC13C UNC5A UNC5D UPK2 UPP2 USH1C USP11 USP2 USP46 VAMP2 VAT1L VAX1 VAX2 VCX VCX2 VCX3A VGF VIP VN1R2 VSNL1 VSTM2A VSTM2B VSTM2L VSTM5 VSX1 VSX2 VWA3A VWA5B2 VWC2 VWC2L VXN WASF1 WASF3 WDR17 WDR38 WDR47 WDR49 WIF1 WNK3 WNT10B WNT3 WNT7A WNT7B WNT8A WSCD1 WSCD2 XKR3 XKR4 YIPF7 YJEFN3 YPEL1 YPEL4 YWHAG YWHAH ZACN ZAR1L ZBBX ZC3H12B ZCCHC12 ZDHHC22 ZFHX2 ZFHX4 ZFR2 ZIC1 ZIC2 ZIC3 ZIC4 ZIC5 ZMAT4 ZNF157 ZNF233 ZNF365 ZNF385D ZNF483 ZNF534 ZNF536 ZNF648 ZNF667 ZNF676 ZNF711 ZNF804A ZNF804B ZNF99 ZNRF4 ZSCAN1 ZSCAN10
